Paper: PMC7125195
Gene lists read by software from the paper's tables and supplementary files (Rummagene). Names were converted to human gene symbols, whatever the organism studied; row order is not kept.

Column: 41467_2020_15428_MOESM9_ESM.xlsx-Figure_3A-Figure_3A_H3T3ph_RNAi_screen_Note_that_the_siRNA_library_targets_kinases_and_other_genes_Only_protein_kinase_hits_are_shown_in_Figure_3A
Genes (784): CPNE3 MAPK8 EPHA7 PIK3C2B GPR75 MARK2 SCYL1 PRKAG2 CDC42BPG PINK1 GPBAR1 RET PRP4K ULK2 PIP5KL1 MAP3K1 EFNA4 CDK3 KALRN TAAR2 CDK7 STK31 FGFRL1 MAP2K7 HIPK4 PTK2 AURKA SGK3 CASK ADCK5 SBK1 FGFR2 KSR2 FFAR1 FSHR STK38L F2RL3 PIP5K1C IKBKE TSSK3 AK5 AKT1 DYRK1A CSNK1D PCK2 RIPK1 TLK2 GUCY2D ITPK1 AK2 KCNH8 C5AR2 PIK3CD CAMK1D CDK11B CDKN2D EPHA6 CLK4 CSK DGKD UHMK1 CDKL3 PTPDC1 NME7 PHKG1 TAAR9 CSNK1E AK1 MKNK2 CSNK1G2 G6PC3 HSPB8 ROR1 ARAF CNR2 PIM3 PRKG2 CCR4 MAP3K8 NME4 RAF1 PAK4 ERBB3 LGR5 CERT1 CAMKK2 TACR2 MYLK PRKD1 GUCY2C PIK3C2A TNNI3K ITPKB JAK2 FXN TAOK3 MTMR4 LRRK1 STK36 NRBP1 CSNK1A1 SRP72 LPAR3 PTK6 ABL2 TSSK6 OPN3 ULK1 BRD4 BUB1B FLT4 CDK15 ROCK2 PIK3R3 PXK MAP3K13 NAGK AURKC RYK CDK2 ACVR2A RIPK4 PANK4 PDIK1L PRKAR2B STK38 MAST2 NLK BRD2 RPS6KA5 CDKN2B NRBP2 CSNK1G3 NUCKS1 DGKB PIK3R5 MAP4K1 MAP2K3 CCR7 PHKA1 GCK PKN3 STRADA PAK2 MAP3K6 SPHK2 CDADC1 SSTR5 RIPK3 ZAP70 OR1A1 GRK3 SRPK3 ALPK3 KDR UCKL1 PKM SIK2 PRKCQ MYLK2 CAMK1G STRADB RIPK2 STK32A BTK CSNK1A1L TAF1 PRKAG3 EPHA3 KCNH2 GRK7 DGKA CDK18 GRM3 TTBK2 PKLR NTSR1 SKAP1 PLK4 TRIB1 PPP3CA FLT3 ADGRD1 CSNK1G1 GABBR1 PDXK PTGDR MAPKAPK3 ABL1 DGUOK PFKL FASTK ELP1 EPHA1 PRPS1L1 PFKP STK3 NTRK1 BCR IRAK2 MAPK12 ROCK1 DUSP11 MTOR PPP1R3C PRPS1 PI4KB FER PAK5 PGK2 PRKAR2A STK33 DLG1 VRK1 VN1R4 DLG2 TNK1 CDKN1B NEK7 PNCK NEK6 MAPK10 PNKP STK39 MC5R PTGIR AK3 TSKS IP6K1 DTYMK TGFBR2 ADGRF5 PRKCSH CIB2 NME6 PDGFRL JAK1 HUNK ALDH18A1 SHPK PIK3C2G MUSK SGK2 CDK17 TRPM7 ALPG NEK5 NPFFR2 CSF1R EGFR BMPR2 PDK1 RPS6KL1 MAGI1 STK32B HTR4 PDK2 PKIB DGKQ FGFR3 GPR62 YES1 CMPK1 MST1R MARK1 MAP4K4 ADGRA1 CDKN1C MAP4K2 PTK7 CHEK2 GPR20 ACVR1C PTPRJ IGF1R TGFBR1 BUB1 SRMS CDK13 PDK4 PRKCB EEF2K GUCY2F TAB1 NPY ANKK1 LMTK1 PIP4K2C CDKL1 RPS6KA6 CAMK2G PRKG1 MAPK1 CDK20 TWF2 RPS6KA1 DCLK1 CDK5R1 CDK14 PIP5K1B PANK2 SRPK2 EPHB6 CKS1B GPR37L1 GRK2 ROS1 ERN2 OPN1SW S1PR2 CHUK PSKH1 CDKN1A MAPK6 LTB4R SMG1 PTPN5 ACVRL1 GRK6 DOT1L PI4K2B MAP3K3 CALCR OPRK1 TJP2 CKS2 PIK3R1 AKT2 BDKRB2 PRKAB1 CDC42BPB SMO MRGPRE PKIA PIK3C3 PIK3CG CHKB CAMK2A PFKM LMTK2 DGKK MYO3A CDKL4 ATR EDNRB PASK PRKACA TBK1 ADK MAPK11 LATS1 SCYL3 GPR42 PSKH2 DAPK2 LYN PKN1 TRIO ADCK1 CLK3 MERTK FN3K OPN1MW TNK2 GK2 VRK2 DUSP10 NUP62 OPRM1 MOS PHKG2 ADRA2C FCSK PRKACG HCAR3 ADGRL4 BRSK2 WNK1 DCK DYRK2 ROR2 PI4K2A ADGRB1 MELK PCK1 TNIK ADGRF3 CIT GUK1 MAP3K14 RPS6KA4 MAP2K6 EPHB1 CDK8 TEC CSNK2B ADRA1D BMPR1A SPHK1 GPR78 JAK3 NTRK2 CDK11A PAPSS2 EFNB3 GPR31 NTRK3 PAK6 PI4KA STYK1 PDGFRB AKT3 PRKAA2 DGKI XYLB DGKG CERK FGFR4 NUAK2 GOLGA5 MAGI3 FYN STK25 CDC42BPA BMP2K MAST3 PIP4K2A LTK STK4 ETNK1 SNRK UCK1 CDK10 MAPK9 RXFP3 FGR DLG4 CHKA COMMD3 HTR3A HIPK2 MAP3K20 ITK OMG PFKFB3 VRK3 MAK GAK TRIB2 PLK1 GPR55 PACSIN1 AMHR2 MAP4K5 CDKN2C PKMYT1 MPP2 MAPK3 SPEG ADRA1B CKB DMPK CSNK2A1 ACVR1 PIP4K2B EPHA8 CDK5 PFKFB1 MAPK13 MAPK15 TRPM6 PAPSS1 PRKCE DUSP21 GPR35 IP6K2 ITPKA STK35 MCHR1 MAP2K4 NEK9 EFNA5 RPS6KC1 PTGFR AXL CKMT2 MAP4K3 PRPS2 LIMK1 MAP3K15 PHKA2 GPR32 TEK PFKFB4 ERN1 CAMK1 EPHA2 DYRK1B PRLHR LCK BRS3 TLK1 TAAR8 EXOSC10 PRKACB RIOK3 ADRB2 CILK1 CDK16 GNRHR STK24 PKN2 PRKDC IPMK MAPK4 STK16 PRKAG1 FRK PDK3 EPHB4 ADGRE3 PMVK PRKD3 CHRM4 RELA HK1 PIK3CB MRGPRX4 CALM3 CDK12 PRKCD PRKD2 IKBKG BMPR1B BLK HCK PHKB FES CALM2 NEK8 P2RY14 N4BP2 INSRR PIM2 GSK3B PDPK1 MAP3K11 TESK1 THNSL1 PDGFRA GTF2H1 ADGRF1 BRDT PIP5K1A ACVR2B CAMK4 PRKCH RBKS COQ8B GALK2 MAST4 PIM1 GIPR PRKCA TK2 PLK2 MAPK14 NME1 IRAK1 MPP1 MKNK1 CLK2 TGFBR3 CYSLTR1 CKMT1B TESK2 RPS6KA2 RPS6KB1 CSNK2A2 WNK3 DYRK4 SRPK1 BMX GPR143 GPRC6A PIK3CA MPP3 MAP3K5 CRIM1 DDR2 RNASEL NME5 STK10 MAP2K5 FPR1 DAPK3 KHK STK11 EPHB2 ULK4 TYRO3 HK2 LPAR6 CDK6 AAK1 TYK2 MVK SGPP1 ADRA2A PIK3R4 EFNA3 TTK CDKL2 GPR61 COASY DLG3 CRKL STK17B GLP2R CLK1 NTSR2 GK IRAK4 ERBB4 EPHA4 EPHB3 PRKAB2 LMTK3 HASPIN GPR142 NME3 INSR TWF1 MYO3B NPY2R CALM1 PANK3 CKM ADCK2 RPS6KB2 GPR156 ACKR5 WNK2 LHCGR EPHA10 CDKL5 MAPK7 NT5M LIMK2 FLT1 PIKFYVE OSR1 PTK2B MAP3K7 EIF2AK4 BRAF DGKH SLK NEK3 MAP3K4 CAMK2B PRKAR1B PBK TEX14 TTBK1 ACVR1B CXCR6 EIF2AK2 PIK3R2 EPHA5 XPR1 ITPKC CDK5R2 CDC25A CAMK2D CHEK1 PRKCG RIOK2 TSSK2 ATP23 ALPK2 IP6K3 PANK1 TRIB3 ILK CDK9 CDK4 RIOK1 PRKAR1A HK3 GRK5 GSK3A ATM DDR1 MAPKAPK2 DYRK3 LRRK2 PTH2R IKBKB PRKCI GNE MAP2K2 PVR IRAK3 BCKDK STK17A MRGPRX2 MAP2K1 IGF2R FGFR1 MAP3K2 AGK AGTR2 KSR1 PFKFB2 MAP3K9 HIPK1 CDC7 CTDSP1 S1PR3 HUS1 EIF2AK1 HTR2A RFK GALK1 AVPR1A PRKCZ EIF2AK3 PAK3 NEK2 NEK1 MARK4 TPK1 TAF1L ADGRG1 PRKAA1 DAPK1 NUAK1 KIT WEE1 ADRA2B NME2 WHR1 GPR107 MATK SYK MINK1 ERBB2 MAP3K10 NEK11 MET SRC PPP1R3A CMKLR1 AK7 HTR1A LATS2 FN3KRP STK32C PRKX NRK WNK4 PLK3 MASTL GRK4 GPR146 CAMKK1 PGK1 MARK3 MAPKAPK5 SGK1 TP53RK PPP1R1B ADRB3 HIPK3 BRD3 PAK1 AURKB ADPGK FZD3 RPS6KA3 MAP3K12 NEK4 ALK

Column: 41467_2020_15428_MOESM4_ESM.xlsx-Suppl_Data_1_Kinases_profiled-Nanosyn_Elkins_et_al
Caption: across a range of recombinant kinases. Suitable libraries include the protein kinase inhibitor sets (PKIS**1**)  Supplementary Data 1
Genes (160): BRSK1 MKNK1 HIPK4 MAPKAPK3 BTK HIPK1 MINK1 TXK SRPK3 ALK STK10 PRKG2 CLK2 TEC LTK TYRO3 EPHA3 MARK1 IKBKB PTK6 SGK1 NEK2 MAPKAPK2 CSF1R ROCK2 PRKG1 NTRK3 PAK6 SRC RET EPHA4 MET NEK1 CAMK1D MERTK BLK EPHB2 AXL SYK PIM3 DDR2 TYK2 KDR ROS1 GSK3A INSRR PIM2 FGFR1 CSK PHKG2 RPS6KA5 PAK5 ERBB4 FGFR2 PRKD2 DYRK1B BMX FGR MAPK9 FLT3 PASK SPHK2 EPHB4 PRKD3 TSSK2 RPS6KA4 PRKD1 RAF1 CHEK2 MAPK1 RPS6KA2 RPS6KA3 MAP2K1 NEK7 ABL1 FER NTRK1 AKT3 FGFR4 SPHK1 MUSK NUAK1 TEK EGFR CSNK1A1 PHKG1 GRK7 TBK1 STK3 MAP4K2 JAK3 JAK2 PTK2B TTK FES PRKX PLK1 RPS6KA6 DYRK2 PIM1 MST1 HCK PAK1 DAPK1 PAK3 SRMS LCK MARK3 MKNK2 ITK PAK2 MELK JAK1 SGK3 FLT4 EPHA2 MAPKAPK5 NEK9 IRAK4 MST1R IGF1R DCLK2 MARK4 LRRK2 TNK1 SGK2 SRPK1 TNK2 MAP4K4 RPS6KA1 PDK1 AKT2 STK26 CHEK1 EPHB3 NTRK2 BRAF TSSK1B FGFR3 IKBKE CHUK CAMK4 GSK3B CAMK2A AKT1 DYRK1A FYN MAPK3 FLT1 BRSK2 FRK ZAP70 ERBB2 NEK6 CLK3 CAMK2D ROCK1 GRK6 KIT INSR

Column: 41467_2020_15428_MOESM4_ESM.xlsx-Suppl_Data_1_Kinases_profiled-DSF_Elkins_et_al
Caption: across a range of recombinant kinases. Suitable libraries include the protein kinase inhibitor sets (PKIS**1**)  Supplementary Data 1
Genes (68): RPS6KA6 TNIK TTK ABL2 CSNK1G1 CDKL1 PIM3 STK33 PAK4 AAK1 NEK2 GUCY2D VRK1 STK24 PRKAA1 CAMKK2 PRKAA2 STK17B HASPIN SIK2 PKMYT1 STK26 PIM1 MAPK8 MAPK7 CDC42BPB GRK5 STK39 RPS6KA1 MAP3K20 CHEK2 DYRK2 GRK3 NEK1 CAMK2A STK17A CDC7 CDK9 TLK1 SRPK2 TEC PHKG2 STK38L TYK2 GAK AKT3 DCLK1 CDK2 MAPK3 SRPK1 PDPK1 FES STK16 CLK4 DYRK1A GRK2 PIM2 PLK4 STK10 MAP4K4 STK32A MAPK13 CDK17 CLK3 IGF1R BMX SLK CSNK1G3

Column: 41467_2020_15428_MOESM4_ESM.xlsx-Suppl_Data_1_Kinases_profiled-PKIS2_Drewry_et_al
Caption: across a range of recombinant kinases. Suitable libraries include the protein kinase inhibitor sets (PKIS**1**)  Supplementary Data 1
Genes (356): MKNK2 IRAK3 FES PHKG1 PIK3CB EPHA4 LIMK2 MAP3K9 EPHB2 MAP2K1 IRAK4 CDC42BPG CAMK2A EPHB3 HIPK1 ITK PIK3C3 STK36 MAP4K1 NEK7 STK11 CDK11A PRKX MAP2K2 AAK1 FGFR1 PIM2 TXK SRPK3 STK26 MTOR MYO3A CAMK4 SBK1 SRMS CHEK2 CILK1 CDC42BPB PRKD1 MARK3 MAP3K6 TEK SGK3 GRK2 EPHA1 CDK16 EPHB1 CLK3 MAP3K4 EPHA5 EPHA3 EIF2AK2 MERTK TAOK2 RIOK1 PDGFRA NUAK2 CAMK2B FER CIT BMPR2 PRKG2 KIT IRAK1 CHEK1 CLK4 FGR PI4KB PKN2 MAPK7 HIPK3 FGFR2 PDPK1 PIP5K1C PRKCD CSK CSF1R PIK3CA PIP4K2B MAP3K13 DCLK1 HIPK4 STK35 STK10 ACVR1 MYLK4 ULK2 ERBB4 AKT2 ULK1 PRKG1 FGFR4 ERBB3 WEE2 FRK MAPK8 MAPK15 DCLK3 PRKCE GRK4 CSNK2A2 MAP3K10 WEE1 GRK3 HIPK2 EGFR ACVRL1 HASPIN MYLK2 MAP2K5 CDK5 MINK1 CLK2 PKMYT1 DDR2 TESK1 NEK1 RIOK3 TAOK3 TTK CDK13 ANKK1 NEK3 MUSK NLK MELK COQ8B MARK1 TNK2 TYRO3 PLK1 MAPK10 DSTYK MAP3K11 CDK8 FLT4 LATS1 BLK TSSK3 MAP2K7 MAP2K6 RIPK4 INSR CDK11B AKT3 DYRK2 CAMK1 PDGFRB ERBB2 STK32A BRSK1 BMPR1A CAMK2D MAPKAPK5 FLT1 DAPK2 COQ8A MAP4K2 BRSK2 EPHB6 SGK2 PTK6 SGK1 MKNK1 BMPR1B GAK TLK2 MAPK3 CSNK2A1 EIF2AK1 STK32C ULK3 TGFBR1 CDK18 MAPK1 RIPK1 STK3 RAF1 TEC ROCK2 NTRK3 NTRK2 SLK ACVR2B PIK3CG LIMK1 STK39 NEK5 PAK2 OSR1 MAP3K1 LCK MET IKBKE CASK CDK17 PAK5 RIOK2 MAP3K2 AURKB DCLK2 GRK1 ROS1 CAMKK2 STK16 TNIK WNK1 NEK4 DMPK MARK2 STK33 MAP3K19 CHUK TAOK1 ACVR2A WNK3 MAK AURKC GSK3B FYN CDK15 PAK3 PTK2 MAPKAPK2 SIK2 AURKA RPS6KB1 VRK2 SNRK CSNK1A1 PRKD2 CDK14 NEK10 EPHA6 ZAP70 NIM1K PIK3C2B CAMK2G CDC42BPA CSNK1G3 CSNK1D EPHA2 PKN1 ERN1 TSSK1B PTK2B CDKL2 LTK TGFBR2 MARK4 NTRK1 MYO3B FLT3 STK38L DAPK3 MAP2K4 PIK3CD BMP2K TRPM6 CAMKK1 RET STK17B TNK1 MAP2K3 MAP3K5 PLK4 MAP3K15 CDKL3 CDK4 PIK3C2G HUNK NEK11 PIM1 CDK7 GSK3A RIPK2 SYK ACVR1B CSNK1G2 BTK IKBKB MYLK MST1R BUB1 LATS2 PAK6 LYN MAP3K3 STK25 PLK2 MST1 IGF1R PLK3 PAK4 EPHA7 PIM3 NEK6 CLK1 MAP3K20 TLK1 EPHA8 PIP5K1A CAMK1G MAPK9 WNK4 CDK2 AXL STK32B CSNK1G1 ALK AKT1 BRAF LRRK2 TBK1 BMX DYRK1B TNNI3K PHKG2 CDKL1 CDKL5 PIKFYVE NEK2 STK17A CSNK1E NEK9 CAMK1D CSNK1A1L CDK3 KDR DDR1 DAPK1 INSRR WNK2 PRKD3 SRPK1 SRPK2 PIP4K2C MATK GRK7 SIK3 FGFR3 PAK1 ABL2 EPHB4 HCK MAP4K5 SRC MAP4K3 NUAK1 STK24 ROCK1 DYRK1A MAST1 MAP4K4 TIE1 CDK9

Column: 41467_2020_15428_MOESM4_ESM.xlsx-Suppl_Data_1_Kinases_profiled-Davis_et_al
Caption: across a range of recombinant kinases. Suitable libraries include the protein kinase inhibitor sets (PKIS**1**)  Supplementary Data 1
Genes (344): TAOK3 RIPK1 NEK11 NEK3 AKT1 STK32A MAP4K1 PRKX HUNK BMX RIOK1 SGK3 CSNK1G1 PKN2 MAPK1 AURKA EPHA6 SRMS PLK2 STK26 TNK1 EPHA8 WEE1 PAK3 MARK2 TNNI3K CDK18 PRKCI NEK5 CSNK1G2 CAMK4 MARK4 MAP2K3 DDR1 EPHB1 TGFBR1 AKT3 MAPK7 ERBB3 PIP4K2C MELK MET PRKCE DYRK1A LATS2 MYO3B STK17B FLT4 MYLK4 DAPK2 RIOK2 CSNK1A1 LYN MYLK2 RIPK2 PIK3CA ACVR2A MAP3K2 FGR MAP3K4 EPHB3 MATK DYRK2 NUAK1 PLK3 MAK DDR2 ULK3 CHEK2 TTK STK39 NUAK2 CAMK1G EPHB6 TGFBR2 RIOK3 PRKCD FRK MYO3A PAK4 BLK EPHB2 TAOK1 GRK1 NEK6 DSTYK ACVRL1 MAP3K9 EPHA5 CLK1 CAMK2A MAP3K15 PIK3C2B PIP5K1C CSNK2A1 PIP4K2B CDK14 LIMK1 ITK CDK5 PRKG1 TRPM6 MAP2K2 DYRK1B STK35 IGF1R PIM2 CASK MAP3K6 LATS1 MAPK8 TYRO3 HIPK3 PAK6 TLK2 BMPR1B CHUK PLK4 HIPK4 CAMK2B MKNK1 PTK2 SYK FGFR2 CDK8 GAK PKN1 MAP2K6 PIM3 PLK1 STK11 CIT NTRK3 PTK2B AXL CLK3 MAP4K4 MAPKAPK5 INSRR TAOK2 STK25 TXK DCLK2 CLK2 PRKCQ INSR SLK CDC42BPG MAST1 ROCK1 MERTK NEK1 ULK2 MUSK TLK1 CDK11A NLK ACVR2B EIF2AK1 MAP2K1 DCLK1 FGFR3 PIK3C2G PKMYT1 PDGFRB CDK17 STK24 BMPR2 BRSK2 SRPK3 FLT1 CDC42BPB NIM1K LIMK2 TSSK1B STK36 SIK2 MARK3 BRSK1 WEE2 FYN CSNK1D PI4KB NEK4 RIPK4 NTRK1 IRAK4 GRK4 KDR MAP3K19 TEK ERBB4 GSK3A MAP3K11 SRPK2 LTK ABL2 MAP3K10 MKNK2 ERN1 MAP3K5 BTK PRKD1 CDK3 AURKB CILK1 IRAK3 CSNK1G3 PRKD3 NEK9 ACVR1B BMP2K CSK ULK1 STK17A DAPK1 AAK1 MTOR PIK3CD CDKL3 MARK1 CDKL5 PIK3CG IRAK1 SIK3 CDK16 IKBKE CHEK1 MAP4K3 STK32C STK3 PDPK1 FLT3 PAK1 CAMK1D OSR1 MAP4K5 PIM1 EPHA4 PAK2 TESK1 ANKK1 MAP3K20 NEK7 ERBB2 CAMKK1 HCK PTK6 DAPK3 CSNK1E CDK2 CAMK1 EPHA1 COQ8A TBK1 PAK5 STK16 MAP2K7 FGFR4 EPHB4 CAMKK2 STK10 CSNK1A1L CDKL2 PIP5K1A MAP3K13 BRAF PRKG2 ROCK2 CDK7 ACVR1 MAPK10 RAF1 PHKG2 PRKD2 HIPK1 SRC TEC GRK7 CDC42BPA PDGFRA COQ8B EPHA3 CDK13 CAMK2G CDKL1 MST1R MINK1 FES MAPK3 RET STK38L CDK15 BMPR1A EGFR PIK3CB CSF1R AKT2 FER CSNK2A2 AURKC HIPK2 MAP2K4 KIT MAP3K1 EPHA7 FGFR1 EIF2AK2 ZAP70 CDK11B DCLK3 STK33 MAPK9 ROS1 MST1 SRPK1 MYLK MAPK15 SNRK CAMK2D CLK4 ALK TIE1 EPHA2 PHKG1 MAP4K2 CDK9 GSK3B RPS6KB1 MAPKAPK2 DMPK MAP3K3 PRKCH LCK VRK2 IKBKB TNK2 MAP2K5 LRRK2 NTRK2 SBK1 TNIK STK32B NEK2

Column: 41467_2020_15428_MOESM4_ESM.xlsx-Suppl_Data_1_Kinases_profiled-Anastassiadis_et_al
Caption: across a range of recombinant kinases. Suitable libraries include the protein kinase inhibitor sets (PKIS**1**)  Supplementary Data 1
Genes (155): ROCK2 SGK2 IGF1R LCK IRAK4 MAPK3 SRMS SRPK1 BLK TTK PAK2 BTK TAOK1 ULK3 MAPKAPK2 MAPKAPK3 HIPK2 EGFR NEK3 PTK6 INSR MAP3K2 MKNK1 STK11 CSK STK26 GRK3 WNK3 TGFBR2 CAMKK2 HIPK4 HCK FGFR4 EPHA1 MARK3 ALK MKNK2 EPHB3 MAP2K6 VRK1 SRC DYRK4 EPHA4 CSNK1G2 ITK MELK MAP2K2 DAPK1 BRSK1 DDR2 DMPK TBK1 FGFR2 BRSK2 CSF1R DCLK2 MARK4 EPHA3 ABL1 ULK1 AKT1 SGK1 NTRK2 NEK11 PAK5 PAK1 TLK2 EPHB1 EPHB4 FER NEK7 NLK PAK3 LIMK1 LYN EPHA6 CAMKK1 AKT2 NEK4 GRK6 MAPK10 DYRK1B ROCK1 CLK2 MAP3K3 DYRK2 GRK7 FGR ULK2 PRKX RAF1 CLK3 PAK4 PIM3 NEK6 PLK3 SRPK2 GRK5 AXL FLT3 PLK2 MAPK9 AKT3 WNK2 TNK2 CHEK1 BRAF DYRK3 MAP2K1 PIM1 ARAF STK33 HIPK3 EPHA2 EPHB2 PASK NTRK3 MUSK CLK4 SIK2 IRAK1 WEE1 CLK1 PLK1 DAPK2 EPHA5 RET RIPK2 PTK2B FGFR3 DSTYK PIM2 FGFR1 TSSK2 EPHA8 SYK NTRK1 LRRK2 HIPK1 MAPK8 CAMK4 NEK2 GRK4 NEK1 CHEK2 FYN TEC GRK2 EPHA7 STK16 PAK6 MARK1 TXK NEK9 ZAP70

Column: 41467_2020_15428_MOESM4_ESM.xlsx-Suppl_Data_1_Kinases_profiled-KinBase_Name
Caption: across a range of recombinant kinases. Suitable libraries include the protein kinase inhibitor sets (PKIS**1**)  Supplementary Data 1
Genes (305): CASK STK3 FES NEK11 ABL1 STK25 MST1R ALK ACVR1 HCK MAP3K9 NEK3 CDKL5 FLT4 MAP3K20 PLK2 SRPK2 LIMK2 CDK18 MUSK NTRK1 RPS6KA5 MAP2K5 NEK10 MAP3K11 CHEK2 MYLK3 TYRO3 DCLK1 CDK2 TXK CDK17 ACVR1B CDK8 MYT1 GAK RIOK2 CDK4 AKT3 MAP4K5 KIT AKT2 SNRK ACTR2 SRPK1 PRKACG PIK3CG GRK5 TSSK1B BMPR2 DCLK3 TNK2 MELK SLK PAK5 TIE1 LTK PIM3 GRK4 PTK2B ULK2 TAOK2 LATS1 MAST1 ULK1 MYLK2 PIP5K1A GRK6 HUNK ROCK1 MINK1 ZAP70 PNCK BRSK1 STK35 ITK VRK1 CLK1 PIK3C2B IGF1R EIF2AK4 MAP3K4 MAP2K4 FGFR4 MAP4K1 MAPKAPK2 SBK1 PRKG1 CDC7 DYRK3 GRK2 SGK1 MAP3K1 TTK MAP3K3 TEK CDKL1 CDK14 PIKFYVE LATS2 SGK2 DAPK3 NEK6 PTK6 FLT1 STK11 TLK1 PKD1 MAP3K13 RIPK4 HASPIN BTK SRPK3 VRK2 CLK2 STK10 MET MAP3K10 TBK1 STK17B MAP2K3 GRK1 MAPKAPK5 AURKB TLK2 PIK3CD DYRK2 ERN1 LIMK1 STK32C CDK9 NEK5 CDK16 RPS6KA1 ROS1 CDK3 MKNK2 ROCK2 TSSK3 MERTK STK17A DDR2 MAP3K5 PAK1 CDC42BPG NLK RPS6KA4 MAPK10 MAK DYRK1A NTRK3 MAP3K2 PIK3CB BRSK2 CSNK1G2 FGFR2 PIP4K2C MAPKAPK3 TNK1 NEK9 SYK STK38L CLK4 IRAK1 MAP2K2 NEK7 INSR PLK1 PAK6 MYO3A RIPK2 DDR1 PIK3C3 PBK MAP4K4 RIOK3 SIK3 IRAK4 DYRK4 FGFR3 COQ8A PIM1 SIK2 BMX PKD2 RPS6KA2 PLK4 PAK4 RAF1 CILK1 MAP2K7 MATK GCK PRKG2 IRAK3 MAP3K15 PI4KB SRC HIPK2 CHEK1 FYN ABL2 PRKAA2 STK24 FER BRAF GSK3A GUCY2D BUB1 NEK4 BMP2K PIP4K2B PASK MAP2K1 GSK3B PIK3CA MYLK PAK2 AKT1 DYRK1B CDKL3 LCK HIPK3 EIF2AK1 MAP3K6 STK32B NEK2 TSSK2 MAPK8 NTRK2 PTK2 KDR MYLK4 MKNK1 NIM1K RPS6KB2 DAPK2 EIF2AK2 MYO3B CSK PRKX INSRR TEC RIOK1 CLK3 MAPK9 RPS6KA3 MST1 PAK3 MARK2 CDK15 MTOR NEK1 RIPK1 MAP2K6 DCLK2 SPHK1 DAPK1 BMPR1A HIPK4 CSF1R OSR1 PIM2 CDKL2 PIK3C2G AXL CDK19 COQ8B RET BLK MARK1 PIP5K1C FGFR1 CSNK1A1 FLT3 PLK3 MARK3 BMPR1B MARK4 AURKC STK26 FRK RPS6KA6 CIT CDK7 HIPK1 PKN1 TESK1 GRK3 TNIK SGK3 STK32A PKN2 STK33 SPHK2 LYN ULK3 LRRK2 FGR PRKAA1 EGFR SRM ARAF AAK1 CDK5

Column: 41467_2020_15428_MOESM4_ESM.xlsx-Suppl_Data_1_Kinases_profiled-HGNC_Symbol; 41467_2020_15428_MOESM4_ESM.xlsx-Suppl_Data_1_Kinases_profiled-Unique_HGNC_Symbol
Caption: across a range of recombinant kinases. Suitable libraries include the protein kinase inhibitor sets (PKIS**1**)  Supplementary Data 1
Genes (413): SRPK3 TLK2 FGR BTK SYK GSK3A CSNK1A1 PRKG2 CDC42BPB MST1R GRK6 EIF2AK2 OXSR1 ARAF CSNK1G2 EIF2AK4 DCLK1 IRAK4 STK26 RPS6KA4 NTRK2 ULK2 CHUK SRC SRMS STK10 TLK1 MAP3K1 CDC42BPG CLK4 TNIK ERBB2 LCK PRP4K TAOK2 PIK3C2B RIOK2 STK24 SPHK1 STK17B CDK15 FER MARK4 SIK2 DMPK TYK2 MAP4K5 TIE1 PAK5 CDK1 MAP3K19 NEK3 CAMKK1 NIM1K HIPK2 INSRR COQ8A MYO3B GRK7 IGF1R MAP2K2 PLK1 MAPK12 PIM2 STK38L PRKCH STK32B MAPK6 JAK3 NEK7 CDKL5 SBK1 IKBKE EPHB2 TYRO3 ABL2 MAK PIM1 CDK14 MAPK7 RIPK1 PAK6 IRAK1 PRKCZ MARK2 PTK2B PRKCE PDGFRB PDK1 MAP3K14 STK11 ROCK2 CSNK1A1L BMX FGFR1 MYLK2 PRKX MAP3K11 CAMK2A VRK1 CSNK2A2 EIF2AK1 PAK2 TGFBR1 CDK6 SNRK CIT NEK10 WNK2 CDK9 CDK2 PIK3CG ACVR1 PIK3CA PRKAA2 CDK17 CDK8 MAP3K4 MAP3K2 HIPK3 PRKCB CHEK1 TTK WEE2 NEK1 NTRK1 PIK3CD DDR1 KIT DYRK2 PIK3C3 AURKC GRK3 MAP3K7 PRKCD GUCY2D DYRK1B FLT4 RPS6KA6 CDKL2 MAP3K15 STK33 PRKCG CSNK1G3 TRPM6 CLK2 AXL EPHA6 PNCK MAP2K4 PIP5K1A TXK CDK11B GRK4 SLK DCLK2 HCK AKT1 SIK3 CDK11A MAPK13 TNNI3K MKNK1 PASK CLK1 MARK3 PRKCQ NEK9 RIPK2 NEK11 MAP2K7 DDR2 BRAF CHEK2 DAPK1 HUNK NUAK1 MAPK11 ACVR2B EPHA3 PIKFYVE AKT2 ERBB3 ALK NEK2 EPHA2 MAPK1 SGK2 WEE1 MKNK2 MAP2K3 EPHA1 CLK3 MARK1 SIK1 SPHK2 ACVRL1 TGFBR2 MAPK14 NEK4 FGFR4 PIP5K1C CDC42BPA LYN TSSK1B LIMK2 FGFR3 MAP3K8 CDK13 PKN1 AURKA CAMK1D MAP2K6 DCLK3 CAMK2B BMPR2 MAP2K1 EGFR MAPK9 STK17A DAPK2 EPHA4 CAMKK2 CSK TESK1 CDK19 STK25 MAP3K9 STK3 MAST1 STK4 EPHA8 EPHB1 EPHB4 CAMK1G EPHA5 ULK1 MYLK3 MAP4K1 PTK2 MERTK PI4KB MAP3K3 ANKK1 MINK1 ACVR1B PRKD1 EPHB3 COQ8B FES TNK1 BUB1 PTK6 DYRK3 MAP4K4 BLK MET MAPK10 CAMK4 FYN MAPKAPK3 DSTYK MAPKAPK2 DAPK3 PRKCA BMPR1B TNK2 DYRK1A GRK5 EPHA7 STK35 PRKACG SRPK2 BRSK1 MAPK4 CDK4 GRK2 RPS6KA5 TBK1 PRKD2 MYO3A WNK3 PAK4 MELK PRKCI PRKD3 INSR PRKAA1 ROCK1 MAPK3 HIPK4 MAP3K13 PBK MAPKAPK5 SBK3 NLK ERBB4 CSNK1E CILK1 GAK CDK16 NUAK2 GSK3B BRSK2 CAMK1 PIK3CB LIMK1 BMP2K RPS6KB1 MAP2K5 CAMK2D MAP4K3 LRRK2 RPS6KB2 IRAK3 EPHB6 NTRK3 AURKB RAF1 HIPK1 PRKACA STK36 DYRK4 BMPR1A RPS6KA1 MYLK4 MAP4K2 LATS1 SRPK1 ACVR2A PLK4 PHKG2 CASK CDK7 WNK4 WNK1 SGK1 PKMYT1 ERN1 CDC7 FLT3 PHKG1 STK32C RET TAOK3 NEK6 KDR CSNK1G1 RIPK4 PIK3C2G MATK CDKL3 ITK CSF1R TEK PLK2 MAPK15 PRKG1 PAK1 MAP3K12 PKN2 ZAP70 MYLK PIM3 PDGFRA PRKACB FRK STK32A RPS6KA3 PAK3 CDK18 FGFR2 IKBKB CDK5 JAK2 TEC LTK STK39 ULK3 AAK1 RIOK1 JAK1 CDKL1 TSSK3 CDK3 SGK3 AKT3 CSNK1D PLK3 LATS2 CAMK2G FLT1 MAP3K6 MTOR RIOK3 NEK5 MAP3K5 ABL1 TSSK2 MAPK8 MAP3K20 ROS1 EEF2K GRK1 CSNK2A1 RPS6KA2 VRK2 HASPIN MAP3K10 TAOK1 STK38 MUSK STK16
